Paper: PMC10806268 (part 121 of 167)
Source: Rummagene, which extracts columns of genes from supplementary tables. Genes are given as human symbols even where the study used another organism, and not in the table's order.

Column: mmc5.xlsx-h_all_v2022_1_Hs_symbols-Unnamed_516
Genes (348): ABCB11, ACE2, ACRBP, ACSBG2, ACTL6B, ADAMTS12, ADPGK, AGO1, AGO2, AIF1L, ALKBH1, AMBP, ANAPC1, ANGPTL3, ANOS1, ANXA3, APBA1, APEX1, APPL2, ARHGEF10, ARHGEF2, ARID4B, ASB1, ASTL, ATAD5, ATG13, ATP1A1, ATP5MC2, ATP5PB, ATP6V0C, ATP7A, ATRX, ATXN3, AZGP1, BAALC, BAP1, BAX, BDNF, BEND3, BORCS6, BRIP1, BRK1, BSG, C3AR1, C5AR2, CACHD1, CACNG1, CAPRIN2, CARTPT, CASK, CASP1, CASP8, CASR, CCL19, CCL24, CCN4, CCNT1, CD244, CD4, CDC16, CDC20, CDC42, CDKL5, CELF5, CEP192, CFH, CHCHD6, CHD7, CHMP3, CHMP4A, CHMP5, CKB, CLVS1, COL1A2, CRCP, CRLF1, CRLS1, CST9, CTDSP1, CUL5, DCUN1D1, DNAJA3, DNAJC6, DND1, EHF, EIF2AK4, EMSY, EPGN, EPHA10, EQTN, ERAP1, ERLEC1, EZR, FAM110C, FGF14, FKBP8, FLG, FOXD3, FOXK2, FOXL2, FOXO4, FUT2, FZD7, FZD9, GATA1, GBX2, GDA, GDI1, GIGYF2, GIP, GLDC, GLI3, GLUD1, GNA15, GPLD1, GPM6B, GPR15LG, GPR26, GPR32, GPSM3, GREM1, GRID2, GSK3B, GSPT2, H2BC12L, H3C3, H4C12, HCRT, HELT, HERPUD1, HNF1B, HNRNPK, HOXA1, HOXA7, HRH1, HS2ST1, HSBP1, HTR2A, ICAM3, IGF1R, IL36A, IL6R, IL9, INSIG1, IRAK2, IRF4, IRGM, ITLN1, ITPR2, KANSL1, KCNA7, KCNJ14, KCNN1, KIF14, KIF5B, KLF4, KLK3, LANCL2, LDLR, LEF1, LRRC4C, LRSAM1, LST1, MAG, MAP1S, MAPK9, MAPKAPK2, MBL2, MCHR1, MCM9, MED1, MED6, MEOX2, MET, MLLT10, MMP8, MMUT, MOK, MRPL30, MSN, MST1R, MT4, MTHFD1, MTM1, MTMR8, MYO9B, NAIP, NAV3, NCKAP1L, NDUFS7, NGFR, NIN, NLGN4X, NME2, NMRK1, NOL3, NONO, NOP53, NOTCH2, NOTCH4, NPR1, NRP2, NTRK1, NTRK2, NUPR1, OGG1, OR10H2, OR2G3, OR51E2, OR5AN1, OR5M9, OR7C1, P2RX5, P2RX7, PANK2, PARP9, PCGF2, PCSK9, PDCD1, PDE7B, PFN2, PIH1D1, PIP4K2C, PKD2L1, PKP1, PLA2G2F, PLEKHG5, PLRG1, POMC, PPP1R15B, PPP1R42, PPP2R3B, PPP3CB, PRKAR1A, PRKCI, PSG9, PSMD6, PTPN13, PTPRN, PVALEF, RAB11B, RAB1A, RAD23B, RALB, RANBP10, RARB, RBM4, RBMS3, RGCC, RGS2, RHCE, RHOB, RNF138, RNF14, RNF175, RNF20, ROCK1, ROR2, RPE65, RPL18, RSAD2, RTN4R, SACK1H, SARS2, SCD5, SCN4A, SCN5A, SERPINE1, SFN, SGSM3, SH3GL3, SHCBP1L, SHISA9, SIRT1, SIRT7, SIX3, SLC18A1, SLC22A24, SLC25A4, SLC25A41, SLC38A7, SLC41A3, SLC9C2, SMAD2, SMC3, SNX1, SNX9, SOCS1, SOCS5, SORD, SPAG16, SPATC1L, SPDEF, SPDYC, SPDYE5, SPPL2B, SRC, SRGAP3, SRP72, STAP1, STMND1, SV2A, SYK, SYPL2, TAC1, TACSTD2, TAF7L, TAS2R50, TCP11L1, TENM2, TESC, TFAP2E, TGFBR1, TGFBR2, THBS1, TM9SF2, TMEM97, TP53INP2, TPI1, TREM1, TRIB3, TRIR, TRMT2B, TRPV1, TSG101, TUBA4A, UBB, UBE2J1, UEVLD, UFM1, UPK3A, USO1, USP39, VARS2, VPS13C, VRK3, VSNL1, WDR93, WNT11, WNT2, WNT5B, XBP1, XCL1, YBX1, ZDHHC21, ZFP36, ZIC3, ZMIZ1

Column: mmc5.xlsx-h_all_v2022_1_Hs_symbols-Unnamed_517
Genes (350): ABCB4, ADAM10, ADAMDEC1, ADAMTS10, ADIPOQ, AIFM1, AIMP1, ALB, ALOX5, ANAPC15, ANKRA2, ANXA5, APH1B, APOM, AQP11, AREG, ARHGAP24, ARSB, ASCL1, ASIC3, ASTL, ASTN1, ATP2C2, ATP5MC1, BAD, BCL3, BICD1, BIN1, BMP4, BRK1, BST1, C3, CABLES2, CACNA1C, CAMKK1, CAPN2, CASP1, CASP8, CASP9, CASR, CBL, CCN3, CCNB1, CCND1, CCNT2, CD14, CD3E, CD63, CDC25A, CDH1, CEP85, CEP97, CFAP157, CFAP43, CHMP4C, CHMP5, CHST9, CKAP2, CLDN18, CNTLN, CNTN2, COPS2, CREB3L1, CRLF1, CST9L, CTSB, CX3CL1, CXCL6, DGAT1, DKKL1, DNAL1, DTL, ELOVL7, ENC1, EP400, ERI3, ESCO2, EVL, FBXW5, FBXW7, FGF16, FOXO4, FUT4, FXYD7, FZD4, GATA3, GCC1, GIPR, GJD4, GLG1, GLUD2, GNAI2, GNL3, GOLGA3, GPAM, GPR27, GPSM1, GRN, GUCA1A, H3C6, H4C11, HAUS7, HCRT, HEPH, HES1, HFE, HIPK2, HNRNPH1, HNRNPL, HOXA2, HOXB9, HPCA, HRC, HSF1, HTR2B, HTRA2, ICAM4, ID2, IFNA2, IFNG, IFNL1, IFT25, IGFBP2, IGL, IKBKE, IL11, IL17C, IL6ST, INSC, INSM1, INSR, IRF7, ITGA4, ITGB3, ITPR3, JAGN1, KCNA10, KCNJ15, KCNN2, KDM4A, KIF14, KIRREL1, KLHL20, KREMEN1, KRT19, KRT20, KRT34, KRT6C, LATS2, LBH, LCMT1, LEFTY2, LEP, LHX6, LIF, LMBR1L, MAPK10, MBLAC1, MBP, MCHR1, MDGA1, MEIOB, MFAP2, MIGA1, MIXL1, MMP9, MOV10, MRPL16, MRPL27, MRPL45, MST1R, MSX1, MT-ND1, MTFR1, MVD, MX1, MYLIP, MYO10, NARS1, NAV2, NECTIN1, NEUROD1, NKX3-1, NME3, NOS3, NOTCH3, NPAS4, NPTX1, NR4A3, NRDE2, NRP1, NSF, NSMCE3, NTRK2, NTRK3, NUP35, NUSAP1, OPA1, OR10H1, OR2G2, OR2S2, OR4D10, OR4F3, OR5M10, P2RX7, P2RY1, PAK1, PAN3, PARVA, PCDH19, PCDHB16, PDE4B, PDE5A, PDGFRB, PDPK1, PER1, PER2, PHB1, PIF1, PKP2, PLA2G4D, PML, POC1B, POLB, POLE4, POU5F1, PPARG, PPIB, PPP2R3C, PRB3, PRKAA1, PROM1, PRR5, PSMB5, PSMB9, PSPH, PTH1R, PTPN6, PTPRN2, PYCARD, RAB2A, RAD23A, RAF1, RAG1, RANGAP1, RARG, RBMY1B, RCOR2, REV1, REXO1, RGS19, RHD, RHOU, RIMKLA, RIMS2, RNF180, ROCK1, RPL18A, RPL24, RPS11, RPS6KA6, RSAD1, SALL3, SCN4B, SEC14L1, SEM1, SEMA3E, SERINC4, SERP1, SERPINE2, SERPINF1, SFRP2, SGPL1, SHH, SHPK, SIRT6, SKI, SLC18A2, SLC25A38, SLC25A42, SLC25A46, SLC6A20, SMAD3, SNAP91, SNX2, SNX30, SOCS5, SORT1, SOX8, SPATC1L, SPIN2A, SRI, SRMS, SRPK3, SRPRA, STK11, STK16, STK39, STOML1, STYXL1, SUCO, SUMO1, SYNDIG1, SYNJ2BP, SYP, TAOK3, TAS2R14, TBX21, TGFBR2, THBS1, TIAM2, TIPE3, TM9SF4, TMED9, TMEM102, TMEM108, TMEM38A, TNFRSF11B, TNFRSF12A, TOMM22, TRAPPC12, TRPC1, TRPV4, TSPO, TTBK1, TUBA8, TUBG2, TYK2, UAP1, UBA5, ULK4, USP10, VAX2, VDR, VIM, VPS13C, WFS1, WNT3, WNT7A, WRN, XAB2, XG, ZBTB16, ZBTB32, ZEB1, ZFPM2, ZKSCAN3, ZNF35, ZPR1, ZRANB3

Column: mmc5.xlsx-h_all_v2022_1_Hs_symbols-Unnamed_518
Genes (352): AATF, ABCC10, ACSM3, ACTN3, ACTR2, ADGRE2, ADRA2C, AIFM1, ALK, AMBRA1, AMT, ANG, ANGPT4, ANK2, ANKIB1, ANKRD1, ANKRD31, AP1AR, AP3S1, APBA2, APC, AQP11, ARCN1, ARHGAP24, ARL2, ARL6, ATF4, ATP2A3, ATP2B4, ATP6V1H, ATRIP, AVP, BAX, BGLAP, BIN3, BLOC1S2, BNC2, BNIP3L, C3AR1, CAB39, CASP2, CAT, CATSPERG, CCND1, CD151, CD22, CD3G, CD8A, CDC123, CDC25B, CDC27, CDK13, CDK5R1, CDK7, CECR2, CER1, CFHR1, CHMP6, COA8, COQ8A, CORO7, CSTA, CX3CL1, DACT1, DAGLA, DCUN1D5, DDX54, DEPDC5, DGCR6, DKK4, DLL1, DNAH3, DTL, DYNAP, ECE2, EFCAB6, EHD3, ELL3, ELOVL4, ELP1, EPHA6, EPHB4, EPPK1, EVL, EXOC6, FAM133B, FGF17, FRS2, FTO, FUT5, FXYD6, FZD6, GABRQ, GARIN1B, GATA3, GATAD2B, GATC, GATM, GBX2, GCNT1, GDAP2, GDNF, GGA1, GIT1, GJA1, GK5, GLE1, GLG1, GLP1R, GLRA3, GNAI3, GORASP1, GPER1, GPRC5A, GPT, GREM1, GRIN1, GUCA1B, GZMA, H3-3A, H3C11, H3Y2, H4C3, HDAC1, HGF, HNRNPU, HOXA3, HRG, HSF1, HSF4, IFNB1, IFT25, IGBP1, IGLL1, IL12A, IL17B, IL20, IL7, INIP, INSRR, IRS2, ITGA2B, ITGAL, ITGB1BP1, ITM2B, JKAMP, KCNB1, KCNH1, KCNJ16, KCNN3, KDM5A, KIAA0586, KIF18A, KIR2DL4, KMT2A, KMT5A, KRT31, KRT35, LAPTM5, LHCGR, LMO1, LOC102724971, LUZP1, LXN, MAP1A, MAPK13, MAPK7, MARF1, MBTPS1, MCAM, MDGA1, MED1, MFNG, MMP10, MMP2, MMP9, MPL, MRPL35, MRPS35, MSH2, MSTN, MSX2, MT-ND2, MT3, MTMR14, MTMR4, MVK, MX2, MYD88, MYOC, N4BP1, NABP1, NAE1, NCF1, NECTIN2, NEUROD2, NIT2, NKIRAS2, NLGN2, NME4, NME8, NODAL, NOS1AP, NOTCH1, NPPB, NR4A3, NSFL1C, NTRK3, OPHN1, OPN1LW, OR2C3, OR4D9, OR4E2, OR5M1, OR6N2, OSM, P2RY1, P2RY6, PAF1, PCSK1, PDCD4, PDK3, PDX1, PF4, PGAM2, PGP, PIK3CD, PITPNM3, PLAUR, PNP, POLA1, POU2F3, PPP1R9B, PPP3CA, PPP3R1, PRDM1, PRG2, PRKAA1, PRKAR1A, PRKAR1B, PRMT7, PRXL2A, PSEN2, PSMA1, PTAFR, PTEN, PTGES2, PTH2, PTPN6, PTPRA, RAB14, RAB17, RAB33B, RAB39A, RAB3A, RABGEF1, RAD23B, RAG1, RAN, RAP1A, RDX, RILP, RNF20, RNF31, RNLS, ROR1, RP1L1, RPL19, RREB1, RTF2, RYBP, SCARA3, SCARB1, SCN5A, SCO2, SDC4, SEH1L, SELE, SERPINB10, SERPINE2, SESN2, SIRT6, SKIC3, SKIL, SLC18A3, SLC5A7, SLC6A18, SLC9B1, SLC9C2, SLC9D1, SLF1, SMAD4, SMYD2, SNAI1, SPDL1, SPDYE4, SRD5A3, SRF, SSR1, STAC, STK39, STXBP1, SV2A, SV2B, SYCE1, SYNGAP1, SYT1, TAS2R13, TBC1D10C, TBK1, TCF15, TERF2, TFIP11, TGFBR3, THBS4, THY1, TMEM100, TMEM117, TOLLIP, TPPP3, TRNAU1AP, TRPV1, TTN, TUBA4B, TUBGCP4, TWIST1, TYRO3, UBAC2, UHRF1, UNC80, UPF3A, USP10, UTRN, VAMP8, VENTX, VRK2, WDR82, WFDC11, WNT5A, WRAP53, WT1, XBP1, XCL1, XCL2, XRCC6, YWHAZ, ZBTB17, ZC3H12A, ZNF644, ZNF830, ZP3, ZSWIM5

Column: mmc5.xlsx-h_all_v2022_1_Hs_symbols-Unnamed_519
Genes (346): ABCA12, ABCA4, ABCD4, ABHD6, ABL2, ABO, ABRAXAS1, ACACB, ACE2, ACLY, ACTN3, ADGRF1, ADRA1D, AIDA, AIRE, AK5, AMBRA1, ANAPC11, ANG, ANGPT4, ANK3, ANXA6, APBB1, APOBEC3C, ART1, ASB2, ASCL2, ASXL3, ATF4, ATG12, ATG9A, ATP2C2, ATP5MC2, ATP6V0E1, ATXN7L3, AVP, AVPR1B, BANP, BBS4, BCL9L, BLK, BMP2, BMP7, BOD1L2, BOK, BSG, C15orf62, C5AR2, CABP4, CACNA1C, CADPS2, CARD11, CARD18, CARMIL1, CASP2, CASP3, CBLB, CCDC88B, CCK, CCL2, CCNA2, CCT2, CD209, CD247, CD2BP2, CD8B, CDC25C, CDC34, CDHR2, CDK5RAP2, CFHR2, CHD8, CHDH, CHPF, CISD2, CKAP2, CLXN, CNTN6, COLQ, COQ10B, COXFA4L3, CSTB, CYB561D1, DBNL, DCDC2, DDX4, DKK3, DNAJA1, DNAJC13, DSTYK, DTL, ELOVL3, EPC1, EQTN, ESPL1, FGF18, FIGNL1, FOXP1, FUT6, FXYD5, GALR2, GCK, GCNT2, GINS4, GLI3, GLRA1, GLUL, GNAQ, GPER1, GPR31, GPX1, GRAMD1C, GRB2, GREM1, GRIN2A, GRIN2B, GRSF1, GSDMC, GUF1, H1-0, H2AJ, H3C8, H4C8, HDAC2, HES1, HES2, HOOK1, HOXA4, HSP90B1, HSPA1A, HYAL3, ICAM1, IFNG, IFT81, IGF1, IGFBP7, IKBKB, IL12B, IL23A, IL7R, IRF1, IRX3, ITGAL, ITGAM, JKAMP, KAT8, KCNA2, KCNC1, KCNK1, KCNK15, KCNN4, KIF15, KIF27, KIF4B, KIT, KL, KLHL1, KLHL17, KRT32, KRT81, LAMTOR5, LEPROT, LGALS13, LMNB2, LMO2, LRP1, LRP11, LRP8, LRRTM4, MAP1B, MCUB, MGAT1, MGAT3, MINK1, MMP11, MMP9, MNDA, MSMO1, MSN, MSX1, MT-ND3, MTCP1, MTHFD1, MTPAP, MTSS1, MUS81, MVK, MYD88, MYO1D, MYOZ1, NAGA, NCOA3, NCOA4, NEUROG1, NIPBL, NKIRAS1, NKX2-8, NMI, NNMT, NOD2, NOS1, NPAS4, NPM1, NPPC, NPY, NRG1, NUDT7, NUP58, OAZ3, OR10V1, OR2A42, OR4E1, OR4F3, OR5V1, OR6K2, OR9G1, OTP, P2RY2, P4HB, PAFAH1B1, PAK2, PAPSS2, PAX8, PCDH20, PCLO, PCSK9, PDE2A, PDE4D, PDGFC, PDK4, PDX1, PDZK1, PGM3, PHB1, PIK3C2A, PIK3CG, PLB1, PLET1, PLG, POLE, PPARA, PPP1CA, PPP2CA, PRCP, PRDM1, PRKAA2, PRKAG2, PRKCB, PRKG1, PROS1, PRPF40B, PRR16, PSEN1, PSMA2, PTEN, PTK6, PTP4A1, PTPN11, PTPRD, PUM1, RAB11FIP3, RAB3B, RAB43, RAB44, RABGEF1, RAP1B, RASSF2, RBBP6, RCVRN, RET, RFX3, RHNO1, RHOB, RHOC, ROR1, ROR2, RPL13A, RPL21, RXRA, RYK, SCN7A, SDHAF3, SELENOK, SERPINI1, SIAH1, SIDT1, SLC11A2, SLC20A1, SLC25A46, SLC27A1, SLC9A9, SLC9B2, SLFN11, SMAD5, SNCB, SORBS2, SPHK1, SSR2, STAB2, STARD13, STIL, STX16, STX8, SUMO1, SV2A, SVBP, SYCE2, SYK, SYNJ2BP, SYT4, TAFAZZIN, TAOK2, TASL, TCAF1, TCHP, TCOF1, TEKT1, TEKT2, TGFB2, THBS3, THRA, TJP2, TLR3, TNK1, TNN, TOLLIP, TRAF7, TRPM5, TSEN34, TSLIG3B, TYRP1, UFM1, UNCX, VAV1, VDAC1, VGLL2, VGLL4, WARS1, WFDC9, WFS1, WNT6, YBX3, YY1, ZFP36L1, ZNF544, ZNRF3

Column: mmc5.xlsx-h_all_v2022_1_Hs_symbols-Unnamed_520
Genes (349): ABCE1, ACLY, ADAM17, ADGRB1, ADGRE2, ADIPOQ, ALKAL1, ALKBH4, ALOX15, ANAPC11, ANLN, ANO1, APBB2, APOE, APP, AREG, ARG1, ARHGAP44, ARMH3, ASF1A, ASPDH, ATG3, ATP11C, ATP1A2, ATP2B1, ATP5MC3, ATP6V0D1, ATP6V1E2, AURKAIP1, AURKB, B2M, BCAS3, BCAT1, BDNF, BLOC1S6, BMP1, BMP10, C2CD2L, CACNA1H, CALCA, CAPZA3, CARD9, CARMIL1, CASP4, CCL11, CCL5, CCNA1, CD274, CD276, CD4, CD46, CDC20, CDC27, CDK1, CDK11B, CDK5R1, CFAP141, CHD6, CHD9, CHMP5, CHRNA10, CKAP2, COQ9, CPEB4, CRELD1, CRIPTO, CSTL1, CXCL8, CXCR4, CYFIP1, DDX54, DESI1, DHX34, DHX37, DKK2, DLL1, DPH3, DPM1, EIF2AK1, EIF2B4, ELOVL5, EML3, ENC1, EPS15L1, ESPN, ETNK2, F8, FADS6, FBXL22, FBXO7, FERMT3, FGF19, FKBPL, FUT7, FXYD4, GARRE1, GAS2L3, GBA1, GDF2, GDNF, GFAP, GHRL, GKAP1, GLI1, GLP1R, GLRA2, GNAI2, GNAT1, GNL1, GOLGA1, GOT2, GPER1, GPR152, GPR32, GPR37L1, GRB7, GRIN2B, GRK1, GRK2, GSK3A, GUCY2F, H1-2, H3C12, H3C7, H4C2, HACE1, HCN2, HEY1, HIF1A, HIPK2, HLA-A, HMGA1, HMX3, HOMER2, HOXA5, HPGDS, HRAS, HSD3B7, HSF1, HSPA1A, HSPA8, ID1, IDH1, IFRD1, IL12RB2, IL1B, IRAK1, IRF2, ITGAM, ITGB1, KCNC2, KCNK2, KCNQ1, KIF4A, KITLG, KLKB1, KNTC1, KRT33A, LARP7, LIPH, LRP5, LRP8, LSM4, LUZP1, MAGI2, MAP2, MAP2K1, MCPH1, MED11, MFRP, MIEN1, MMP12, MPO, MRPL43, MSX1, MSX2, MT-ND4, MUC1, MYBPC3, MYD88, MYO1C, MYO1G, MYO1H, MYO5A, MYO5C, NANOGP8, NAP1L5, NBL1, NCKAP1L, NDUFAB1, NGRN, NLRP12, NOC4L, NOS1, NOS3, NOTCH2, NOX4, NPR1, NPTN, NPY5R, NR4A2, NRIP1, NUPR1, OR2B2, OR2F1, OR2T7, OR4D1, OR4E2, OR4F3, OR5AK2, OTUD5, OXSR1, P2RY4, PAFAH1B1, PAK3, PAPSS1, PCID2, PDCD4, PDCD5, PDE3B, PDGFA, PDPK1, PGR, PIGR, PIK3C3, PIK3CD, PINK1, PINX1, PLA2G3, PLA2G4A, PLEK, PLEKHF1, POU6F1, PPARD, PPP1R15B, PPP1R9A, PPP3CA, PPP3R1, PPP4R3B, PRDM9, PRKAA2, PRKACA, PRKACG, PRKAR2A, PRLR, PRPH2, PSMA3, PTPN14, PTPN23, PTPRN2, PUM1, RAB23, RAB2B, RAB3A, RAB4A, RAB7B, RAB9A, RAF1, RAP1GDS1, RARRES1, RBBP6, RBMX, RBX1, REXO1, RFPL1, RGCC, RHEB, RIPK1, RNASEH2C, RNF216, ROR2, RPL11, RPL22, RPL22L1, RPS27A, RRM2, RSPO1, RTBDN, RTN4R, S100A10, SC5D, SCARB2, SCN8A, SERPINF1, SETD7, SHPRH, SIMC1, SIRT6, SIX3, SLC12A6, SLC20A2, SLC30A1, SLC52A1, SLC66A1, SLC6A18, SLIT2, SMAD6, SMG8, SNAI2, SNCA, SNX9, SOX7, SP1, SPATA6, SRRT, SSR3, ST7L, STAB2, STEAP2, STK24, STK40, STX11, SUPT6H, SUPV3L1, SYT5, SYVN1, TAPBP, TBC1D25, TH, THRB, TLL2, TLR4, TNFSF14, TPST2, TRAPPC2, TRIB2, TRIM39, TRPM1, TSGA10, TTBK1, UCK1, UCN, UCP3, UGT1A1, UNC80, UNK, USP6, USP9X, VAV2, WAS, WNT5A, WNT7A, YES1, YTHDF2, ZMYND10, ZNF335, ZP3, ZRSR2, ZSWIM6

Column: mmc5.xlsx-h_all_v2022_1_Hs_symbols-Unnamed_521
Genes (350): ABI2, ACD, ACKR3, ADIPOQ, ADM2, AFAP1L2, AIMP2, ALG2, ALKAL2, AMOTL2, ANKS4B, ANO1, APEX1, APOBEC3G, APPL2, ARF4, ARHGAP35, ARID4B, ASAP3, ASB4, ASCC2, ASIC5, ATG12, ATIC, ATP23, ATP2B4, ATP2C1, AUP1, AXL, AZIN1, BAIAP2L1, BET1L, BHLHE22, BIRC5, BLK, BRD4, BRMS1, BTAF1, C2CD5, CAB39, CALR, CAPZA3, CASP4, CCDC22, CCDC77, CCDC85C, CCDC88B, CCKAR, CCM2, CCN3, CCNB1, CD14, CD209, CD5, CDC42, CENPN, CFAP263, CGB7, CHD7, CHD8, CHMP5, CIAPIN1, CITED1, CMTM6, CNOT12, CNTN2, COX4I2, CRISPLD2, CTSA, CXCR2, CXCR6, CYBB, DCPS, DCUN1D2, DDR1, DDR2, DHTKD1, DKKL1, DLGAP5, DNAAF19, DNAJA1, DPM2, EEFSEC, EIF2B2, EIF4A3, ERGIC3, ESPNL, FABP1, FBXL22, FBXW5, FBXW8, FFAR4, FGF2, FTHL17, FZD5, GAK, GALNT8, GDNF, GFAP, GFI1, GLI1, GLI3, GLRA1, GNAI3, GOLGA2, GORASP1, GPC2, GPD2, GPLD1, GPR35, GREM1, GRK4, GRM4, GSK3B, H1-10, H1-3, H1-7, H3C10, H4C5, HAPLN2, HAUS5, HLA-B, HLA-DMA, HMGA2, HOMER1, HOXA6, HRAS, HRH1, HSPA1B, HSPG2, HTR3E, HTRA2, IFT80, IGF1R, IL13, IL1RAP, IL20, IL20RB, IL23A, ING5, INO80E, INTS3, INVS, IQSEC1, IRAK2, IRF3, IRX3, ITGA8, ITGAV, ITGB2, ITPKC, IZUMO1, KAT2A, KCNC3, KCNE2, KCNK3, KCNQ2, KDM5D, KIF21A, KLK14, KMT2A, KPNA1, KRAS, KREMEN1, KRT82, L3MBTL3, LAMA2, LITAF, LMO7, LPL, LRRTM1, LYSET, MAFF, MAP2K2, MAP3K5, MAP4, MAP7D3, MEIOSIN, MEIS1, METTL14, METTL16, MICALL1, MME, MMP13, MRPS17, MT-ND4L, MT3, MUC1, MUSK, MVP, MYADM, MYC, MYO1H, MYO5B, NAA80, NAF1, NAIP, NCAM1, NCAPG2, NDUFAB1, NEIL2, NFYB, NKX2-1, NME5, NOCT, NOD2, NOS2, NPM1, NPR2, NR1H4, NRAS, NRIP2, NT5E, NUDT12, NUFIP1, NUFIP2, OAZ1, OR12D3, OR2L5, OR2W1, OR4D1, OR4E1, OR5B2, OR6X1, OTULINL, P2RY10, P2RY6, PAK1, PANK4, PAWR, PAX8, PCDH15, PDE1B, PDE8A, PENK, PGLYRP4, PI3, PI4K2A, PIGW, PIK3CD, PIK3CG, PKM, PNPLA3, POMK, POU4F2, PPARA, PPARD, PPARG, PPHLN1, PPM1H, PRAMEF1, PRKAR2B, PSMA4, PTCHD3, PTPRC, PVALB, RAB5A, RAB8B, RABEP1, RAC1, RAD18, RAD9A, RAP1GDS1, RARRES2, RBM4, RENBP, RGN, RGR, RHOG, RIC3, RIPK2, RMND1, RNASEL, RNF4, RPL23A, RYR1, S100A6, SAFB, SAMD9, SCD, SCG2, SCN9A, SCO2, SCYL1, SELE, SERPINC1, SERPINF2, SETD3, SFPQ, SIAH3, SIRT7, SLC22A1, SLC35A1, SLC51A, SLC9A9, SLCO4C1, SMAD7, SMARCA2, SMC1A, SMOC2, SMPDL3B, SNCG, SNUPN, SNX33, SOX8, SRCIN1, SRF, STAC, STAC3, STAT6, STRN4, STX10, SVIL, SYT1, TARS2, TCF7L2, TCN2, TEAD4, TENT5A, THY1, TM4SF4, TMCO6, TNF, TNFSF13, TNIP2, TUBB8B, UGT2B4, ULK2, UMOD, UNC80, VAC14, VEGFA, VGF, VPS13C, VPS35, WDR1, WDR45B, WFDC10B, WIPF1, WNT7B, WWTR1, XCL1, XK, YWHAE, YWHAQ, ZBED3, ZBP1, ZCCHC17, ZCCHC4, ZP3

Column: mmc5.xlsx-h_all_v2022_1_Hs_symbols-Unnamed_522
Genes (341): ACO1, ACTG1, ACTN4, ACVR1, ACVR2B, ADGRV1, ALOX15B, ALS2CL, ANXA8, AP3B1, AQP1, AQP9, ARHGAP18, ARHGEF1, ARHGEF2, ARHGEF3, ARID1A, ASB11, ASCL2, ATM, ATP2A3, ATP2B2, ATP5ME, ATP7B, ATP9B, ATPAF2, AVPR1A, BACH1, BANK1, BCL7C, BECN1, BIRC6, BMP4, BRD2, BTN1A1, C1orf146, C2CD2L, CACNB2, CALU, CARD9, CASP10, CASP5, CAV1, CCDC88A, CCT6A, CD34, CD6, CDA, CDC7, CDC73, CEACAM1, CFHR5, CHD7, CHFR, CHMP3, COX18, CPLANE2, CRCP, CSRP3, CTSB, CUL4A, CUL7, CXCR4, CYRIB, DBNL, DISC1, DKK3, DLGAP3, DNAJB1, DOCK5, DUSP29, DYRK2, EEF2K, EIF2B5, EIF3L, EMILIN2, FASLG, FGF20, FGGY, FNBP1L, FOXRED1, FRK, FSCN1, FUT8, FZD5, GALK1, GALNT14, GAPDH, GAS6, GBA1, GBGT1, GDPD1, GET4, GFER, GFRA1, GGT5, GLI1, GLI3, GLP1R, GLRA2, GLRB, GNB2, GOLGA2, GOLGA3, GOLGA8G, GOLGB1, GP1BA, GP2, GPER1, GPR33, GPRC5B, GRK5, GSDMA, GSPT1, GTSE1, H1-4, H3C2, H4C13, HDAC2, HERPUD1, HES1, HEY2, HGF, HIF1A, HIF1AN, HIPK2, HLA-DMB, HLA-DOA, HNRNPK, HOXA7, HRG, HRH1, HS3ST3B1, HSPA2, HSPA5, HTRA2, IGFBP6, IL15, INHBE, INO80E, INPP4B, IRF4, ITGAV, ITGAX, ITGB3, KCMF1, KCNMA1, KCNQ3, KIF16B, KLK12, KNG1, KPNB1, KRT33B, KRTAP26-1, LAT2, LCK, LEUTX, LMOD3, LMX1A, LONP2, LRP1, LRRTM3, LYN, LZTFL1, MAP2K3, MAP6, MAPKAPK5, MET, METTL5, MGARP, MIA3, MKKS, MLPH, MMP1, MMP14, MOB1A, MRPL23, MSMP, MST1R, MSTN, MT-ND5, MTO1, MYB, MYF5, MYH9, MYLIP, MYOD1, MYOZ2, NCF2, NCF4, NDN, NEURL1B, NFKBIZ, NFYC, NLE1, NOS3, NOX1, NPAS2, NR0B2, NR3C1, NR6A1, NTF3, NUFIP1, NUMA1, OAZ2, OCIAD1, OGDH, OR2G3, OR2V1, OR4D1, OR5B12, OR6M1, P2RY11, PABPC1, PAGR1, PARD3, PARP9, PAX5, PCBP1, PCGF5, PCID2, PCIF1, PDGFA, PDGFB, PER1, PHF8, PHOX2B, PID1, PIH1D1, PIK3CG, PIK3R1, PKP1, PLSCR3, PLXNB3, POLD4, POLR1A, POLR2D, PPARD, PPARG, PPCDC, PPIA, PPT1, PRAMEF2, PRKACB, PRKCB, PRKCD, PRKN, PRR7, PSRC1, PTK2, PTN, PTPRJ, PUS1, RAB40AL, RAB5B, RAC2, RAD17, RAD18, RAD54B, RB1, RECK, REST, RGS8, RHO, RHOA, RIOK3, RNF122, RNF185, RNF5, ROCK1, RSPH6A, RTN4R, RYR2, S100A10, SAV1, SCAMP1, SCN10A, SDCBP, SELP, SEMA3B, SEMA4C, SERPINE2, SERPINF1, SET, SGMS2, SHOX2, SIRT6, SLC22A3, SLC25A5, SLC26A4, SLC29A4, SLC38A1, SLC6A15, SLC9A9, SLC9C1, SLCO3A1, SLF1, SLFN14, SMAD9, SMARCA4, SRM, STK39, STX1A, STX3, SUN2, SYT4, SYTL4, TAS2R38, TBC1D10A, TBXT, TCAF2, TERF2, TF, TGFB1, TIMELESS, TLR2, TNFAIP3, TNFAIP6, TNFSF8, TNFSF9, TNMD, TRAT1, TREM2, TRIM37, TRPV4, TSEN54, TSLIG2, TSLIG3B, TTLL7, UGT2B7, UPF1, USP36, VEGFA, VEGFB, WNT11, YBX1, YOD1, YWHAE, YWHAH, ZDHHC22, ZSWIM6

Column: mmc5.xlsx-h_all_v2022_1_Hs_symbols-Unnamed_523
Genes (335): ACBD5, ACKR4, ACSBG2, AFG1L, AKAP8L, ALB, ALDH1A2, ANG, ANGPT1, ANGPTL6, ANKRD1, ANO10, ANPEP, APC, APEX1, APOH, ARID1B, ARMCX3, ATP2B3, ATP5MC3, ATP5PF, AXIN2, B4GALT1, BARD1, BCL7B, BDH2, BLOC1S2, BMP4, BMP7, BRICD5, C1QL4, CA2, CALB1, CALCR, CALM1, CAMK2N1, CARS2, CASP5, CCL2, CD81, CDC23, CDC73, CDK5R2, CHCHD3, CHMP2B, CHMP4A, CLDN5, CLEC7A, CLIP4, CNOT6, CNTN2, COA8, COX7A2L, CREB3L2, CTSC, DHX57, DLG5, DPH6, DRC4, DTNBP1, DUOX2, DYNC2H1, DYNC2LI1, DYRK4, ECSCR, EEF1AKMT3, ENPP3, EP400, EQTN, EXOC1, EXOC6, F8A2, FBXO38, FBXO7, FEM1C, FGF21, FGF23, FHDC1, FOXP3, FXYD5, FZD7, GALK2, GBX1, GCDH, GDF15, GFRA3, GLI1, GLI2, GLRA1, GLUL, GNA11, GNAI2, GNAT3, GNG12, GNPTG, GOLGA4, GOLPH3L, GPER1, GPI, GPR150, GRK1, GRK6, H1-5, H4C1, H4C14, HEATR3, HECTD2, HERC2, HERC5, HEYL, HIF1A, HIPK2, HLA-DOA, HLA-DRA, HNRNPF, HOOK3, HOXA9, HRH2, HRH4, HS3ST3A1, HSF1, HSPB1, HTR3E, HTRA2, IFNA1, IGF1, IL10, IL17C, IL18, IL2RA, IL4, INAVA, IPO5, IRF3, IRF5, ITGB1, ITGB6, JAGN1, KANSL1, KAT5, KAT6B, KCNC4, KCNMB1, KCNS1, KNDC1, KPNA3, KRT17, KRT34, KRT83, LAMTOR1, LCP2, LRP6, LY6G6D, LZTS2, MAF, MAP2K5, MAPT, MARVELD3, MASTL, MDGA1, METTL14, MFGE8, MKNK1, MMP15, MMP2, MORC1, MPV17L2, MSX1, MT-ND6, MTMR14, MTOR, MX2, MYF6, MYH10, NAIP, NAPSA, NBAS, NDEL1, NEU1, NFE2L2, NHLH1, NKAIN3, NME5, NOS1, NPC1, NR2E1, NRDC, NTRK2, NTRK3, OCM, ODC1, OLFM2, OPHN1, OR10G4, OR2G2, OR2T1, OR2W1, OR5AN1, PAG1, PARVA, PAWR, PAX8, PBX1, PDCD5, PDGFB, PDIA3, PF4, PHIP, PHLDB2, PHOX2A, PHOX2B, PI4K2B, PICK1, PIP5K1A, PKDCC, PKP4, PLA2G1B, PLA2G7, PLAT, PNP, PPARG, PPBP, PPP1R12A, PPP2R5A, PRKAG1, PRKAR1A, PRKCD, PRKG1, PRKN, PROX1, PSAP, PSMA5, PTCD3, PTGR3, PTK2, PTPN2, PTPRK, PYCARD, RAB6A, RABL3, RAC3, RACGAP1, RAD21, RAD54B, RAP2A, RBM26, RBM4, RBMS3, RERE, RFPL1, RFPL4A, RHOC, RNF6, ROCK1, RORA, RPAIN, RPL24, RPL3, RPL36, RPS8, RTP3, RUNX2, RWDD1, RYR3, S100B, SAA1, SAMSN1, SCN8A, SCP2, SEMA3B, SEMA4A, SERPINF1, SHROOM2, SIRT6, SIX4, SLC13A4, SLC22A2, SLC35F6, SLC36A3, SMAD3, SMARCB1, SNAI3, SNTA1, SNX17, SSPN, STAB2, STEAP1, STEAP4, STIMATE, STRADB, STRN3, STX3, SUFU, SYBU, SYVN1, TACSTD2, TAGLN, TBC1D10A, TDRD3, TECRL, TFAP2A, TFR2, TGFB1, THUMPD2, TIA1, TIGAR, TK2, TLR9, TNFRSF14, TNR, TNXB, TOMM70, TREM1, TRIM21, TRIM27, TRPM4, TSEN54, TSLIG2, TUBAL3, UBE2D4, UBE2K, UBE2O, UGT2B10, UNC13C, USP25, USP53, VEGFB, VEGFC, VPS4B, VSTM1, WASHC5, WNT1, WNT2B, WRAP73, XIAP

Column: mmc5.xlsx-h_all_v2022_1_Hs_symbols-Unnamed_524
Genes (337): AARS2, ABHD4, ACP3, ACVR2A, ADCY1, ADGRF1, AGFG1, AGO1, AJUBA, AMHR2, AMIGO2, ANGPT1, APP, ARHGAP35, ARHGAP44, ARHGAP6, ARHGEF12, ARL5A, ARMC2, ASIC5, ATG13, ATG5, ATP1B1, ATP2B4, ATP5MK, ATP6V1A, ATRX, ATXN7L3, AXL, BAK1, BARD1, BARHL2, BBC3, BCAR3, BCL2, BIRC5, BLZF1, BMP5, CA7, CACNA1A, CACNB4, CACNG7, CACNG8, CALB2, CAND1, CASP1, CASP3, CCDC57, CCDC66, CCL3, CCND2, CCNH, CD36, CD7, CDC6, CDCA3, CDT1, CHMP3, CHMP4A, CINP, CKS1B, CRK, CRLF2, CSRNP3, CTIF, CTSD, CUL3, CYFIP2, CYP26B1, CYP26C1, DCAF13, DCAF4L1, DIXDC1, DNAJC2, DOK7, DST, DYNC2LI1, DYRK3, EBAG9, ENAH, ENDOV, ETNPPL, EXOSC3, F11R, F8A3, FBXO7, FBXW7, FFAR1, FGF22, FMN2, FOXP3, FRZB, FTO, GAK, GBX2, GCH1, GDNF, GET4, GHSR, GINS4, GLI3, GLRB, GMFG, GNA11, GNA15, GNAI3, GOLGB1, GP2, GPC3, GPLD1, GPR35, GRIN2A, GRIP2, GRM7, GRXCR1, H1-6, H4C4, HAP1, HDGFL3, HELB, HES5, HGS, HLA-DOB, HLA-DRB1, HMCN1, HOXA10, HPN, HSPA1A, HSPA5, HSPA8, HTRA2, IFNA2, IL12B, IL17D, IL20RB, IL4R, IL6R, ILK, ILRUN, INCA1, INF2, INO80, INSL5, INTS7, IRF6, IRS1, IRX3, ITFG2, ITGB2, ITGB8, KATNBL1, KCND1, KCNK10, KCNN1, KCNS2, KDSR, KHSRP, KIF18B, KIF21A, KIFC2, KLF5, KMT2D, KPNA4, KRT84, LCOR, LMX1B, LPCAT2, LRR1, LRRC8D, LTA4H, MAD1L1, MAFG, MANEA, MAP2K6, MARK1, MED1, MED12, MELTF, MIOX, MKNK2, MMP16, MMP3, MMP8, MRPL20, MRPL47, MSX2, MTOR, MVD, MYC, MYH6, MYO9A, NAB2, NBL1, NCK2, NDUFAF2, NEDD4, NEU2, NFKBIZ, NHLH2, NOL8, NOS2, NPM1, NPPA, NR2F2, NR4A3, NRROS, NTF3, NTRK3, NTSR1, NUGGC, OAZ3, ODF2L, OPHN1, OR10G7, OR2C3, OR2V1, OR2V2, OR4D10, OSBP, OTX1, PACSIN1, PACSIN3, PAK1, PARL, PCLO, PDGFRA, PDPK1, PER2, PEX2, PF4, PF4V1, PGAM2, PGM5, PIAS4, PIP5K1A, PLA2G2A, PLK1, PPID, PPP3CA, PRDM16, PRKCA, PRKD2, PSMA5, PSMA6, PSMD6, PTCD2, PTPN6, PTPRJ, PXK, RAB13, RAB3A, RABGEF1, RAD51, RADIL, RBM4, RC3H2, REXO4, RFK, RFX4, RIPK2, RIPOR1, RNF167, RNF2, ROCK2, ROM1, ROS1, RPE, RPL14, RPL26, RPL3L, RPL5, SASH3, SCIMP, SCN1A, SCN1B, SEMA4A, SEMA6A, SF3B5, SFPQ, SHCBP1L, SLC22A4, SLC25A12, SLC25A45, SLC25A6, SLC8A1, SLC9C1, SMARCA2, SMARCC1, SNX4, SPA17, SRGAP2C, SSBP1, ST6GAL2, STK24, STOML2, STX4, STYXL2, SVIP, TAOK2, TARM1, TAS1R3, TBC1D15, TBCE, TBK1, TFRC, TGFB2, THEM5, TIAL1, TKT, TMEM102, TMEM59, TMOD1, TNFRSF1B, TP53, TPD52L1, TRIM24, TRIM56, TRIM68, TSEN2, TSSK4, TUBB3, UBA5, UGT2B15, USB1, USP26, USP28, USP47, VEGFC, VIL1, VSX2, WASL, WNT3, WNT9B, YTHDF2, ZC3H8, ZNF281, ZNF777

Column: mmc5.xlsx-h_all_v2022_1_Hs_symbols-Unnamed_525
Genes (332): AARSD1, AATF, ABL1, ABL2, ACAD9, ADCK1, AGO2, AKIRIN1, AKR1C3, ALPL, AMFR, ANAPC2, ANGPT1, APOBEC1, APPL2, AQP1, AQP11, AR, ARRB1, ATP1A2, ATP1B1, ATP2B4, ATP5ME, ATP6V0D1, ATP6V1B1, AUP1, AVPR1B, AXL, B3GAT3, BAK1, BCR, BLOC1S1, BLOC1S2, BMP6, BTBD8, C1QBP, C2CD3, CA12, CABS1, CACNA1B, CACNG7, CALR, CASP8, CATSPER4, CCL4, CCN1, CCND3, CCNK, CCR10, CD36, CD38, CD8A, CDC20, CDC42, CDK5RAP2, CECR2, CFAP20, CFAP97D1, CHAF1B, CHMP3, CHMP7, CLDN5, CLEC7A, CNOT9, COPB1, CTSE, CYFIP2, CYP4A22, CYTH4, DDR2, DDRGK1, DEGS1, DGAT2, DGKZ, DLG5, DNAJB1, EIF4EBP3, ELOVL3, EMILIN2, EPS8L2, ERAP1, EXOSC3, FADD, FERMT1, FFAR3, FGF23, FGFRL1, FNDC4, FOS, FOXN1, FSCN3, GADD45B, GAL3ST2, GALNT12, GATC, GBF1, GCNT1, GFRA1, GHR, GLI4, GLIPR1, GLUD1, GNA15, GNAI1, GNG2, GP1BA, GPR34, GPRC5A, GRIN2C, GSK3A, H1-1, H4C6, HDAC7, HIF1AN, HK1, HLA-DPA1, HLA-G, HNRNPA3, HOXA11, HPGD, HSP90AA1, HSP90AB1, HSPA1A, HSPA1B, HSPB1, ICE2, IFFO1, IFNA4, IL12RB1, IL17B, IL22, IL23A, IL6, INO80, INSR, IPMK, IPO5, IRF7, IRX1, ITGB3, ITGBL1, ITK, KBTBD6, KCND2, KCNN2, KCTD1, KIF26B, KLF16, KLF4, KLRC4, KRT85, LEP, LGALS9B, LGR6, LRFN3, LY6H, LY6K, LZTS2, MAGOH, MAP2K7, MAPKAP1, MBP, MICB, MMP17, MMP9, MSGN1, MT3, MTUS1, MVK, MYH7, MYO10, NANOS3, NAP1L2, NDUFC2, NEDD9, NKG7, NLRP12, NOD2, NOG, NOS3, NPPB, NPY5R, NR1H4, NRG2, NSMCE2, NTRK1, NUB1, NUDT16L1, NUF2, NWD1, NYNRIN, OCRL, ODAM, OR1A1, OR2T1, OR4D9, OR5V1, OTX2, OXT, P2RX7, PCID2, PDLIM7, PDPK1, PFKFB1, PGM3, PIK3C3, PIP5K1B, PKN1, PLA2G4A, PLAT, PLEKHB1, PLK1, PNPLA7, PPID, PPP1CA, PPP1R9A, PRDM14, PRDX5, PREX1, PRKCB, PRKCD, PRRT1, PRSS27, PSD, PSMA7, PSMD10, PTPN11, PTPRR, QRICH2, RAB27A, RAB3B, RAB7A, RAD51C, RAET1G, RELA, RHAG, RNF144A, RNF180, RNF186, RNF207, RNF4, ROBO1, RP1, RPL11, RPL27, RPL4, RPL9, RPRD1B, RRM1, SAMD4B, SAP30BP, SCN1B, SDC2, SERPINE2, SETDB2, SFRP1, SGMS1, SH3GL2, SHLD2, SLC22A5, SLC30A8, SLC35F6, SLC36A3, SLC6A4, SLC9C1, SLIT1, SLITRK6, SMARCA4, SMG7, SNX18, SPIRE1, SPTBN2, SRSF1, STAT1, STK32B, STK39, STRADB, STXBP1, STYXL1, SYNJ1, SYNPO2L, SYTL2, SYVN1, TANC1, TARBP2, TCAF2, TDP2, TEAD2, TGFB1, TGFBR2, THBS1, THUMPD3, THY1, TIMM50, TLE6, TMEM25, TMEM38B, TMSB4X, TNIP3, TP73, TPBG, TRAF2, TRAT1, TREM2, TRIM72, TRIM75, TRPV1, TSSK3, TUBB8, TUBB8B, TULP4, UBASH3A, UBE2D4, UGT2B17, USP21, VAMP2, VILL, VPS26A, VPS37C, VPS4B, VSIR, VTN, WDR83, WNT3A, WNT5A, WT1, YWHAB, ZBTB4, ZBTB7B, ZC3H12A, ZNF324, ZNF598

Column: mmc5.xlsx-h_all_v2022_1_Hs_symbols-Unnamed_526
Genes (333): ABCG4, ACVRL1, ADGRF1, AHCTF1, AP4M1, APLP1, APOA1, APOBEC3C, APOH, APPL2, AQP2, AR, ARL6, ASB2, ATM, ATOH1, ATP1B2, ATP5PF, AVP, AVPR1A, B4GALNT3, BAD, BAG4, BCAR3, BCL2, BCL2L1, BDKRB1, BECN1, BEX3, BFSP2, BMP7, BRSK1, BSG, BTNL9, C4A, C5AR2, CACNA1C, CACNG6, CAMK1, CAMK2N1, CAMSAP3, CASP6, CAV1, CCDC62, CCL5, CCNE1, CCNJ, CD163L1, CD8B, CDC73, CDH1, CDHR5, CDKL1, CDON, CFP, CHMP3, CNOT7, CNOT9, CPLANE2, CREB3L2, CSRP3, CTSF, CWC22, CXCL12, CXCL14, DBNDD2, DDB2, DHRS3, DNAI4, DOCK10, DUSP6, DYNAP, DYNLL2, DYRK2, EIF2AK2, ELOVL7, ESAM, FBXO31, FBXW8, FCGR2A, FGF3, FIGLA, FOSB, FOSL1, FOXD3, FOXJ2, FURIN, FXR1, FYN, G6PC1, GAK, GATAD2A, GCNT2, GDF2, GFRA3, GHSR, GLA, GLUL, GNAI1, GNAI2, GNRH1, GOLGB1, GOLIM4, GOSR2, GPC1, GPER1, GPR35, GPR37, GRHL2, GSK3B, GUCY2D, H4C12, HASPIN, HCFC1, HIPK2, HK2, HLA-A, HLA-DPB1, HLX, HMGA2, HOXA13, HSP90AB1, HSPA1B, HTR1A, IAH1, IFNA5, IFNL2, IFT25, IL13, IL36R, IL6R, ILDR1, INKA1, INPP5K, INSRR, IRS2, ITGA2, ITGA9, ITGB1BP1, ITPKB, ITPR1, KAT2A, KCND3, KCNK2, KCNN3, KCNS3, KDM4D, KRAS, KRT35, KRT86, LAMTOR1, LARS1, LGALS9, LHX4, LILRA5, LMAN1L, LOXL3, LRP6, LRRC19, LYN, MAD1L1, MAGEL2, MAP3K13, MAX, MCF2, MGME1, MICU3, MIF, MMP14, MMP19, MUSK, MUSTN1, MYH3, MYL2, MYLIP, MYOC, MYPOP, MZT2A, NBN, NCAPD2, NELFB, NF2, NIPBL, NLRC4, NMB, NOD2, NPC1, NPFF, NPPC, NPTN, NR1H2, NR4A3, NR5A2, NTF3, NTRK2, NUDT1, OAS1, ODC1, OGT, OR10V1, OR1D5, OR2B2, OR2J2, OR51E2, OR8B3, OSBP, OSTC, OXCT1, OXTR, P2RY12, PAK2, PALM3, PAN2, PARP9, PBLD, PCK1, PCNP, PCSK4, PDE2A, PDE3A, PDGFRB, PDP2, PDXP, PGR, PIAS4, PIM1, PIP4K2A, PIP4K2B, PIWIL2, PLA2G5, PLAU, PLCG2, PMCH, PNPLA1, POFUT3, PPP3CA, PRAMEF22, PRKAA1, PRKCD, PRKCQ, PRKD1, PSMA1, PSMB1, PTGES, PTPN14, PTPRG, PYCARD, QARS1, RAB11A, RAB23, RAB27B, RAB39A, RAB5A, RAD51B, RAD54L, RC3H2, RNF40, RNF5, ROCK1, ROGDI, RP2, RPL30, RPL39L, RPL5, RPS6KA1, RPS7, RRM2, RSPO3, RTP5, S100A7, SCARB1, SCN2A, SELENOS, SERP1, SESN2, SHB, SIAH3, SLC25A12, SLC25A3, SLC38A2, SLC38A7, SLC4A2, SLIT3, SMAD4, SMARCC2, SMC1A, SMC3, SNAP25, SPACA1, SPARCL1, SPDYE1, SRC, SRGAP1, SRSF2, STARD9, STAT3, STK33, STMN1, STMN3, STRA6, STX17, STYK1, SYNJ2, TBX1, TGFB2, THBS1, THBS4, TIAM1, TMEM98, TNR, TP53, TPI1, TPM4, TPPP3, TRAF6, TRIM68, TRIP12, TRPC5, TTC17, TTLL6, TUT7, UBB, WDR91, WNT1, WT1, WWTR1, XIAP, YES1, ZBTB7B, ZFHX3, ZIC3, ZNFX1, ZWILCH
